Paper: PMC9795356
Gene lists read by software from the paper's tables and supplementary files (Rummagene). Names were converted to human gene symbols, whatever the organism studied; row order is not kept.

Column: mmc2.xlsx-ELCAP-MS-Unnamed_0
Caption: with a log2 fold change >2 and a −log2 p value >2 (Figure 2B; **Table S1**)  Table S1. ELCAP-MS data, related to Figures 2 and 3
Genes (1639): A2M AAAS AARS2 AASS ABCB7 ABCD3 ABCF1 ABCF2 ABI1 ABRAXAS1 ACACA ACAD11 ACAD9 ACBD3 ACD ACIN1 ACOT9 ACSL3 ACSL4 ACTB ACTG1 ACTL6A ACTR5 ACTR6 ACTR8 ADAR ADD1 ADD3 ADNP AFDN AFF4 AFG2A AHCY AHCYL1 AHSG AIFM1 AKAP17A AKAP8 AKAP8L ALDH18A1 ALDH1B1 ALDH3A2 ALDH4A1 ALDH5A1 ALDH7A1 ALG1 ALKBH5 ALYREF ANAPC1 ANAPC10 ANAPC2 ANAPC4 ANAPC5 ANAPC7 ANK2 ANKRD11 ANKRD17 ANKRD28 ANLN ANXA1 AP2A1 AP2A2 AP2B1 AP2M1 AP3D1 APLP2 APOA1 APOA2 APOBEC3C APOC3 APOH AQR ARHGAP21 ARHGAP26 ARHGAP29 ARHGEF2 ARID1A ARID1B ARID2 ARID4B ARMC5 ASAP1 ASCC2 ASCC3 ASF1A ASH2L ASPH ASS1 ASXL2 ATAD3A ATF6B ATF7 ATF7IP ATP1A1 ATP2A2 ATP5F1A ATP5F1B ATP5F1C ATP5PB ATP5PO ATRX ATXN1 ATXN1L ATXN2 ATXN2L ATXN7 AURKA BABAM1 BABAM2 BAG2 BAP1 BAZ1A BAZ1B BAZ2A BCAS2 BCL11A BCLAF1 BCOR BEND3 BEND4 BIRC6 BMP2K BOD1L1 BPTF BRCA1 BRCC3 BRD2 BRD3 BRD4 BRD7 BRD8 BRMS1L BTAF1 BUB3 BUD13 BUD31 BZW2 C19orf47 C1QBP C1orf226 C1orf35 C3 C9orf78 CAAP1 CABIN1 CACTIN CALCOCO1 CALD1 CALML5 CAMK2D CAMK2G CAMP CAMSAP3 CANX CAPRIN1 CAPZA1 CAPZA2 CAPZB CBFA2T2 CBLL1 CBX1 CBX3 CBX4 CBX5 CBX8 CCAR1 CCAR2 CCDC12 CCDC47 CCDC82 CCDC86 CCDC9 CCNA2 CCNB1 CCNC CCNH CCNK CCNL1 CCNL2 CCNT1 CCT2 CCT3 CCT4 CCT5 CCT6A CCT7 CCT8 CD2BP2 CD81 CDC16 CDC20 CDC23 CDC27 CDC40 CDC42BPB CDC5L CDC73 CDCA2 CDK12 CDK13 CDK2 CDK7 CDK8 CDKN2AIP CDYL CENPF CENPV CETN2 CFAP20 CFB CFH CFL1 CHAF1A CHAF1B CHAMP1 CHD1 CHD1L CHD4 CHD7 CHD8 CHERP CHFR CHTF18 CHTOP CIC CKAP2 CKAP4 CKAP5 CLASP1 CLASP2 CLASRP CLK2 CLK3 CLP1 CLPTM1 CLPTM1L CLPX CLTA CLTC CMAS CMTR1 CNOT1 CNOT10 CNOT11 CNOT12 CNOT2 CNOT3 CNOT7 CNOT9 CNP COMT COMTD1 COPA COPB1 COPB2 COPE COQ8A COQ8B CORO1C CPNE3 CPSF1 CPSF2 CPSF3 CPSF4 CPSF6 CPSF7 CPVL CREB1 CREB5 CREBBP CRNKL1 CRTAP CSDE1 CSE1L CSNK1A1 CSNK1D CSNK2A2 CSRP2 CSTA CSTF1 CSTF2 CSTF2T CSTF3 CTBP1 CTBP2 CTCF CTDP1 CTNNBL1 CTNND1 CTPS1 CTR9 CTTN CUL3 CUX1 CUX2 CWC15 CWC22 CWC27 CXXC1 CYB5R3 CYFIP1 CYFIP2 DACH1 DAP3 DARS1 DARS2 DAXX DBN1 DCAF7 DCD DDB1 DDOST DDX1 DDX17 DDX18 DDX20 DDX21 DDX23 DDX39A DDX39B DDX41 DDX42 DDX46 DDX47 DDX49 DDX5 DDX50 DDX54 DDX6 DEK DHCR24 DHX15 DHX16 DHX30 DHX34 DHX35 DHX36 DHX38 DHX40 DHX8 DHX9 DIDO1 DMAP1 DNAAF10 DNAJA1 DNAJA2 DNAJA3 DNAJC10 DNAJC16 DNAJC7 DNMT1 DNMT3A DNTTIP1 DOCK7 DPF2 DPM1 DPY30 DSG1 DSP DYNC1H1 DYNC1I2 DYNC1LI1 DYNLL1 DYNLL2 DYNLT1 E2F6 EDC4 EED EEF1D EEF1G EEF2 EEF2K EEPD1 EFTUD2 EHMT1 EHMT2 EIF2AK2 EIF3A EIF3B EIF3D EIF3E EIF3F EIF3G EIF3H EIF3I EIF3L EIF3M EIF4A3 EIF4E EIF4G1 EIF4G3 ELAC2 ELAVL1 ELL ELOA ELOC ELOF1 ELOVL1 ELOVL5 ELP1 EMD ENO1 ENY2 EP300 EP400 EPB41L3 EPC1 EPC2 EPHB1 EPPK1 EPRS1 ERBIN ERCC2 ERCC3 ERCC4 ERCC6L ERH ESRRA ESS2 ESYT1 EWSR1 EXOC4 EZH2 FAF2 FAM120A FANCD2 FANCI FAR1 FARSA FARSB FASN FASTKD2 FASTKD4 FASTKD5 FBL FBRS FDFT1 FIP1L1 FKBP8 FLII FLNA FMR1 FNBP4 FOXC1 FOXK1 FOXK2 FOXP4 FREM1 FUBP3 FUS FXR1 GAPDH GATA6 GATAD2A GATAD2B GBF1 GCN1 GEMIN4 GEMIN5 GJA1 GLDC GLS GLUD1 GLYR1 GNAS GNB1 GNPAT GPATCH1 GPATCH8 GPKOW GPN1 GPN3 GPX1 GRAMD1A GRN GRSF1 GRWD1 GTF2A1 GTF2B GTF2E1 GTF2E2 GTF2F1 GTF2F2 GTF2H1 GTF2H4 GTF2I GTF3C1 GTF3C2 GTF3C3 GTF3C4 GTF3C5 GTPBP6 H1-10 H1-2 H1-3 H1-4 H3C1 H3C15 H4C1 HACD3 HADHA HADHB HARS2 HAX1 HCFC1 HCFC2 HDAC1 HDAC2 HDAC3 HDGFL2 HDLBP HEATR1 HECA HELLS HEMK2 HERC1 HES1 HIRA HIRIP3 HK1 HM13 HMG20A HMG20B HMGXB4 HNRNPA0 HNRNPA1 HNRNPA2B1 HNRNPA3 HNRNPAB HNRNPC HNRNPD HNRNPDL HNRNPF HNRNPH1 HNRNPH2 HNRNPK HNRNPL HNRNPM HNRNPR HNRNPU HNRNPUL1 HOMEZ HOXA10 HOXA13 HOXA5 HOXA9 HOXD11 HP HP1BP3 HPX HSD17B10 HSD17B12 HSP90AA1 HSP90AB1 HSPA5 HSPA6 HSPA8 HSPA9 HSPD1 HTATSF1 IARS1 IBA57 ICE1 ICE2 ICMT IDH3B IFT172 IFT52 IFT56 IFT74 IK ILF2 ILF3 IMPDH2 INF2 ING3 ING4 ING5 INO80 INO80D INO80E INTS1 INTS10 INTS11 INTS12 INTS13 INTS14 INTS15 INTS2 INTS3 INTS4 INTS5 INTS6 INTS7 INTS8 INTS9 IPO5 IPO7 IQGAP1 IQGAP2 IQGAP3 IRF2BP1 IRF2BP2 IRF2BPL IRS2 IRS4 ISY1 ITCH IWS1 JADE1 JADE3 JAK1 JARID2 JAZF1 JUN JUNB JUND JUP KANSL1 KANSL3 KAT2A KAT2B KAT5 KAT7 KAT8 KCNC4 KCTD12 KDM1A KDM1B KDM2A KDM5A KDM6A KHDRBS1 KHSRP KIAA1217 KIAA1958 KIF11 KIF18B KIF20A KIF20B KIF22 KIF23 KIF2A KIF2C KIF4A KIFC1 KIN KLF16 KLHL15 KMT2A KMT2B KMT2C KMT2D KPNA1 KPNA2 KPNA3 KPNA4 KPNA6 KPNB1 KRR1 KRT6B L3MBTL2 L3MBTL3 LARP1 LARP4 LARP4B LARP7 LARS1 LAS1L LBR LDB1 LDHA LENG8 LEO1 LETM1 LGALS3BP LHX1 LIG3 LIMA1 LIN37 LIN54 LIN9 LMF2 LMNB1 LONP1 LPCAT1 LPCAT3 LRCH1 LRCH2 LRCH3 LRCH4 LRP2 LRPPRC LRRC41 LRRC59 LRRFIP2 LRWD1 LSM12 LSM2 LSM3 LTF LUC7L2 LUC7L3 MACF1 MACROH2A1 MACROH2A2 MAF MAGED2 MAGI1 MAGOHB MAP1B MAP1S MAP4 MAP7D1 MAT2B MATR3 MAU2 MAX MAZ MBD1 MBD2 MBD3 MBD6 MBIP MBNL1 MBTD1 MCCC2 MCM10 MCM2 MCM3 MCM4 MCM5 MCM6 MCM7 MCRIP2 MCRS1 MDC1 MDN1 MEAF6 MED1 MED10 MED11 MED13 MED13L MED14 MED15 MED16 MED17 MED18 MED19 MED20 MED21 MED22 MED23 MED24 MED25 MED26 MED27 MED30 MED31 MED4 MED6 MED8 MEF2D MEN1 MEPCE METTL14 METTL3 MFAP1 MGA MICOS13 MICU1 MICU2 MIDEAS MIER2 MKI67 MLLT1 MLLT10 MLLT11 MLLT6 MMS19 MMS22L MNAT1 MORC2 MORC3 MORF4L1 MORF4L2 MPHOSPH8 MRE11 MRGBP MRM3 MRPL12 MRPL13 MRPL14 MRPL23 MRPL24 MRPL28 MRPL37 MRPL38 MRPL39 MRPL4 MRPL44 MRPL47 MRPL49 MRPS10 MRPS11 MRPS16 MRPS18B MRPS18C MRPS2 MRPS22 MRPS23 MRPS25 MRPS26 MRPS27 MRPS31 MRPS34 MRPS35 MRPS5 MRPS7 MRPS9 MSH2 MSH3 MSH6 MSI1 MSL1 MTA1 MTA2 MTA3 MTF2 MTHFD1L MTM1 MTMR14 MTPAP MTREX MTSS2 MXRA7 MYBBP1A MYBL2 MYC MYEF2 MYH10 MYH11 MYH14 MYH9 MYL6 MYO1B NABP2 NACC1 NAF1 NAP1L1 NBN NCAPD2 NCAPD3 NCAPG NCAPG2 NCAPH2 NCBP1 NCBP2 NCBP3 NCKAP1 NCLN NCOA5 NCOA6 NCOR1 NCOR2 NDUFA10 NDUFA9 NDUFS2 NDUFS3 NEDD4 NELFA NELFB NELFE NFATC1 NFATC3 NFIA NFIB NFIC NFIX NFRKB NHSL3 NIPBL NKRF NOC4L NOL7 NOL9 NOLC1 NOM1 NONO NOP2 NOP58 NOS1AP NPM1 NPM3 NR2C1 NR2F1 NR2F2 NR2F6 NRDE2 NSD2 NSD3 NSDHL NSMCE3 NSMCE4A NSUN2 NT5DC2 NTPCR NUCLEOLIN NUDT16L1 NUDT21 NUMA1 NUP155 NUP188 NUP205 NUP210 NUP50 NUP93 NUSAP1 NVL OGT OPA1 ORC2 ORC3 ORC5 P3H1 P4HA1 P4HB PABPC1 PABPC4 PABPN1 PAF1 PAGR1 PAICS PAK4 PALM2AKAP2 PARP1 PARP2 PAX6 PAXBP1 PAXIP1 PBRM1 PBX1 PBX2 PBX3 PCBP1 PCF11 PCGF1 PCGF5 PCGF6 PCID2 PCMT1 PDCD6 PDHA1 PDHB PDRG1 PDS5A PDS5B PEG10 PELO PELP1 PEX14 PFKP PFN1 PGAM5 PHC1 PHC2 PHC3 PHF14 PHF2 PHF21A PHF3 PHF5A PHF6 PHF8 PHGDH PHKA2 PHKB PHRF1 PIAS1 PIGS PIH1D1 PITRM1 PKM PKP2 PLAGL2 PLEKHA5 PLEKHA7 PLK1 PLRG1 PMPCA PMPCB PNISR PNMA2 PNN POGZ POLDIP2 POLDIP3 POLE POLR1C POLR1G POLR2A POLR2B POLR2C POLR2D POLR2E POLR2F POLR2G POLR2H POLR2I POLR2K POLR2L POLR3B POLR3C POLRMT POT1 PPHLN1 PPIA PPIE PPIG PPIH PPIL1 PPIL2 PPIL3 PPIL4 PPP1CA PPP1CB PPP1CC PPP1R10 PPP1R12A PPP1R9B PPP2R1A PPP2R2A PPP6C PPP6R1 PPP6R3 PPWD1 PQBP1 PRC1 PRCC PRDM10 PRDM16 PRDM2 PRDM6 PRDX1 PRKAR2A PRKDC PRMT1 PRMT5 PRORP PRP4K PRPF19 PRPF3 PRPF31 PRPF38A PRPF38B PRPF4 PRPF40A PRPF6 PRPF8 PRR12 PRR36 PRRC1 PRRC2A PRRC2B PRRC2C PSIP1 PSMC2 PSMD1 PSMD3 PSPC1 PTBP1 PTCD3 PTPN1 PUF60 PUM1 PUM3 PWP2 PWWP2A PYCR2 QRICH1 QSER1 RAB3IP RACGAP1 RAD18 RAD21 RAD23B RAD50 RAD52 RAE1 RALBP1 RALY RANGAP1 RARS1 RARS2 RB1 RBBP4 RBBP5 RBBP6 RBBP7 RBM10 RBM14 RBM15 RBM15B RBM17 RBM22 RBM25 RBM27 RBM28 RBM39 RBM4 RBM42 RBM5 RBM7 RBM8A RBMX2 RBPJ RBX1 RCC1 RCC2 RCN2 RCOR1 RCOR3 RDH11 RECQL5 REPS1 RERE REST REXO1 RFC1 RFC2 RFC3 RFC4 RFC5 RFX1 RFX7 RIF1 RING1 RINT1 RIOK1 RIOX1 RIPOR1 RLF RNF113A RNF2 RNF20 RNF40 RNGTT RNPS1 RPAP2 RPAP3 RPL10A RPL11 RPL12 RPL13 RPL18A RPL19 RPL21 RPL23 RPL23A RPL24 RPL28 RPL3 RPL35 RPL37A RPL38 RPL5 RPL6 RPLP1 RPLP2 RPN1 RPN2 RPRD1A RPRD1B RPRD2 RPS11 RPS12 RPS13 RPS14 RPS15 RPS16 RPS17 RPS18 RPS19 RPS2 RPS20 RPS23 RPS24 RPS25 RPS26 RPS3 RPS3A RPS4X RPS5 RPS6 RPS8 RPSA RRBP1 RREB1 RRM1 RRP1 RRP12 RRP1B RRP36 RSBN1L RSF1 RSL1D1 RSRC1 RTCB RTF1 RTN4 RTRAF RUNX1T1 RUVBL1 RUVBL2 S100A10 S100A9 SACS SAFB SAFB2 SALL1 SALL2 SAMD1 SAMD4B SAP130 SAP18 SAP30BP SARS2 SART1 SART3 SATB1 SATB2 SBF1 SCAF1 SCAF11 SCAF4 SCAF8 SCCPDH SCML2 SCO2 SCRIB SDE2 SDHA SEC13 SEC16A SEC23A SEC23B SEC24C SEC61A1 SEC63 SELENON SERPINA1 SETD1A SETD1B SETD2 SETX SF1 SF3A1 SF3A2 SF3A3 SF3B1 SF3B2 SF3B3 SF3B4 SF3B5 SF3B6 SFMBT1 SFPQ SFSWAP SGF29 SGPL1 SHMT2 SHPRH SIN3A SIN3B SINHCAF SKI SKIC8 SKP1 SLC1A5 SLC25A11 SLC25A3 SLC25A4 SLC25A5 SLC25A6 SLC39A14 SLC3A2 SLIRP SLTM SLU7 SLX9 SMAD4 SMARCA1 SMARCA2 SMARCA4 SMARCA5 SMARCAD1 SMARCB1 SMARCC1 SMARCC2 SMARCD1 SMARCD2 SMARCE1 SMC1A SMC2 SMC3 SMC4 SMC5 SMC6 SMCHD1 SMNDC1 SMU1 SND1 SNIP1 SNRNP200 SNRNP40 SNRNP70 SNRPA1 SNRPB2 SNRPC SNRPD1 SNRPD2 SNRPD3 SNRPE SNRPF SNTB2 SNU13 SNW1 SNX9 SON SP1 SP2 SPEN SPIN1 SPINDOC SPTAN1 SPTBN1 SPTLC1 SPTLC2 SPTY2D1 SQSTM1 SRBD1 SRCAP SRP14 SRP54 SRP68 SRP72 SRPK1 SRPK2 SRPRA SRPRB SRRM1 SRRM2 SRRT SRSF1 SRSF12 SRSF2 SRSF3 SRSF4 SRSF5 SRSF6 SRSF7 SRSF8 SRSF9 SSBP1 SSR4 SSRP1 STAG2 STAT4 STAU1 STK38 STK38L STOML2 STRAP STT3A STUB1 STX4 SUDS3 SUGP1 SUGP2 SUPT16H SUPT20H SUPT3H SUPT4H1 SUPT5H SUPT6H SUPT7L SURF4 SUZ12 SYF2 SYMPK SYNCRIP SYNE2 TADA2B TADA3 TAF10 TAF15 TAF2 TAF4 TAF5 TAF5L TAF6 TAF6L TAF8 TARS2 TASOR TASOR2 TBL1XR1 TBL3 TBP TCAF1 TCEA1 TCEA2 TCERG1 TCF12 TCF20 TCF3 TCF4 TCOF1 TCP1 TERF1 TERF2 TERF2IP TEX10 TEX264 TF TFAM TFAP4 TFCP2 TFDP1 TFG TFIP11 TFRC THOC1 THOC2 THOC3 THOC5 THOC6 THRAP3 TIMELESS TIMM50 TINF2 TJP1 TJP2 TLE1 TLE3 TLE4 TLE5 TLK1 TLK2 TLX1 TMCO1 TMED5 TMOD3 TMPO TNPO1 TNPO3 TOE1 TOMM22 TONSL TOP1 TOP2A TOP2B TOP3A TOPBP1 TOX4 TP53 TP53BP1 TP73 TPX2 TRA2A TRA2B TRAP1 TRIM21 TRIM24 TRIM27 TRIM28 TRIM33 TRIP12 TRIP6 TRMT10C TRMT1L TRMT2A TRPS1 TRRAP TSLIG3A TSLIG3B TSPYL1 TSPYL2 TTC14 TTF2 TTN TTR TUBA1C TUBB TUBB4B TUBB8 TUBGCP2 TUFM TWIST1 TWNK U2AF1 U2AF2 U2SURP UBE4A UBN1 UBN2 UBP1 UBQLN1 UBQLN4 UBTF UBXN4 UCHL5 UHRF1 UIMC1 UNC45A UNK UNKL UQCRC1 UQCRC2 URI1 USP11 USP28 USP30 USP39 USP42 USP48 USP7 USP9X VARS1 VARS2 VCP VEZF1 VIM VIRMA VMP1 VPS18 VPS35 VPS72 VRK1 VWA8 WAC WAPL WASF2 WBP11 WDHD1 WDR11 WDR18 WDR26 WDR3 WDR33 WDR36 WDR5 WDR70 WDR77 WDR82 WDR83 WIZ WRNIP1 WTAP WWP1 WWP2 XAB2 XPO1 XPO5 XRCC1 XRCC5 XRCC6 XRN2 XTBD1 YAF2 YBX1 YBX3 YEATS2 YEATS4 YLPM1 YME1L1 YTHDC1 YTHDC2 YTHDF1 YTHDF2 YWHAB YWHAE YWHAG YWHAH YWHAQ YWHAZ ZBTB10 ZBTB2 ZBTB22 ZBTB24 ZBTB33 ZBTB39 ZBTB4 ZBTB7A ZC3H11A ZC3H13 ZC3H14 ZC3H18 ZC3H4 ZC3HAV1 ZCCHC10 ZCCHC8 ZEB1 ZFHX3 ZFHX4 ZFR ZKSCAN8 ZMYM1 ZMYM2 ZMYM3 ZMYM4 ZMYND11 ZMYND8 ZNF207 ZNF281 ZNF292 ZNF326 ZNF384 ZNF428 ZNF462 ZNF516 ZNF536 ZNF549 ZNF592 ZNF608 ZNF609 ZNF638 ZNF644 ZNF687 ZNF711 ZNF776 ZNF787 ZNF804A ZNF830 ZNHIT1 ZW10 ZZEF1 ZZZ3
